Paper: PMC10636187
Gene lists read by software from the paper's tables and supplementary files (Rummagene). Names were converted to human gene symbols, whatever the organism studied; row order is not kept.

Column: 41467_2023_43022_MOESM4_ESM.xlsx-Figure_4d-Unnamed_1
Caption: Source data
Genes (6): EP300, HDAC9, KAT2A, KAT6A, SIRT2, SIRT7

Column: 41467_2023_43022_MOESM4_ESM.xlsx-Figure_5b-Unnamed_1
Caption: Source data
Genes (13): CAB39, COPS7B, HADHB, LNX2, LPP, MORF4L2, PCSK1, PLD2, PRICKLE2, RAB10, RBM25, ZBTB20, ZMAT3
